Paper: PMC10844291
Source: Rummagene, which extracts columns of genes from supplementary tables. Genes are given as human symbols even where the study used another organism, and not in the table's order.

Column: 41467_2024_44760_MOESM1_ESM.pdf-0-HGNC_Symbol
Genes (67): LDHB, RCN1, SGSH, COTL1, MIF, PNP, FSCN1, B2M, BRIP1, ANPEP, CST3, ZNF385C, LAMB1, COL1A2, RNH1, GSTP1, MSGN1, OTUB1, ACACA, PROCR, PPIB, FASN, CTSB, S100A6, LGALS3, MMRN1, SERPINB9, SOD1, IQGAP1, TPM4, LAMC1, CLIC1, GCNT4, MMP1, PCOLCE, LOXL2, THBS1, TALDO1, COL4A2, ARPC2, ACAA1, NAMPT, COL1A1, MYH9, GGH, SERPINH1, MDH2, HEXB, CCN2, CDH5, TGFBI, UCHL1, DKK3, TGM2, PEBP1, PDIA3, VWF, ARHGDIA, ARHGDIB, LCA5, SERPINB6, ANXA5, PTX3, STC2, PCDH12, S100A11, NPC2
